Paper: PMC7002407
Gene lists read by software from the paper's tables and supplementary files (Rummagene). Names were converted to human gene symbols, whatever the organism studied; row order is not kept.

Column: 41467_2019_14106_MOESM28_ESM.xlsx-11_freq_tsv-Gene_refGene
Caption: Supplementary Data 25
Genes (39): ABCA1, ABCC12, ABCC9, ANKRD30B, ARHGEF28, ATXN1, C9orf152, CD244, CDKN2A, DNMT3A, DPP6, F3, FCGR3B, H2AC20, HTR2C, KRAS, LCOR, MAGEB18, MGAT5, NPM1, NUP205, OPA3, OR10G8, OR10K2, PDS5B, PHEX, PRELP, RBMXL2, REG1A, RUNX1, SDCBP, SMC3, SRCAP, STK25, TET2, TMEM214, U2AF1, ULK1, USP42

Column: 41467_2019_14106_MOESM38_ESM.xlsx-33_freq_tsv-Gene_refGene
Caption: Supplementary Data 35
Genes (24): ADGRV1, ANAPC2, BMPR1A, CDIN1, CLSTN3, DNMT3A, EPHA3, IARS1, IDH1, LMAN1, MAGEA4, MGAM, MRPL52, NPHP4, PKD1L2, PLBD1, SLC6A19, SPTBN2, TFAM, TTN, TTYH1, TYRO3, ZNF644, ZNF845

Column: 41467_2019_14106_MOESM35_ESM.xlsx-26_freq_tsv-Gene_refGene
Caption: Supplementary Data 32
Genes (31): ACAN, BICRA, BPIFB3, CDHR3, CKMT1B, CLASP1, COL4A5, DLEC1, DNMT3A, DYSF, ERCC2, FASN, IDH2, KCNB1, LARS1, LPCAT2, MAMSTR, MASP2, MMP15, MYO5B, MYRF, NPM1, PCLO, PRAMEF1, SEMA5A, SOS1, SULT2B1, TMEM44, TRAFD1, WDR36, ZNF235

Column: 41467_2019_14106_MOESM37_ESM.xlsx-28_freq_tsv-Gene_refGene
Caption: Supplementary Data 34
Genes (19): ABCG5, ADAMTSL1, ALG6, AMPD1, ASPM, DRC9, F7, FAM174C, FAM193A, FBXO31, MAPRE2, METTL5, NPM1, OCA2, PDS5B, RLBP1, SLC10A2, TAS2R5, TET2

Column: 41467_2019_14106_MOESM47_ESM.xlsx-107_freq_tsv-Gene_refGene
Caption: mm10 using bwa mem43. Reads of murine and ambiguous origin were then removed using disambiguate**44**  Supplementary Data 44
Genes (18): ADCY2, BPIFB2, CBL, CTSS, DIAPH3, NAPB, NECAB1, ODF2, PCDH17, PHF3, SALL3, SCAF8, SLC24A1, TBX22, TP53, TPTE, TYR, ZCCHC12

Column: 41467_2019_14106_MOESM31_ESM.xlsx-20_freq_tsv-Gene_refGene
Caption: Supplementary Data 28
Genes (9): BCKDHB, CDHR2, CFAP61, KIAA1217, NRAS, PDS5A, ROS1, TAF2, TTN

Column: 41467_2019_14106_MOESM45_ESM.xlsx-79_freq_tsv-Gene_refGene
Caption: Supplementary Data 42
Genes (27): ADAM29, AGXT, C14orf180, CCDC54, COL15A1, DSCAML1, ENTPD4, ESPNL, GADL1, IDH2, IL31RA, IRF5, ITIH3, KRT39, LRTM3, MYO5C, NHEJ1, NPAP1, NPM1, OR4B1, RYR2, SIGLEC1, SLC6A1, SORCS2, TGS1, XDH, ZIC2

Column: 41467_2019_14106_MOESM33_ESM.xlsx-24_freq_tsv-Gene_refGene
Caption: Supplementary Data 30
Genes (17): AK9, ANTXRL, BTAF1, CNDP1, COL7A1, FBXW10, GLRB, HELZ, HTRA1, IDH2, MMD2, MMUT, NDUFB5, PERM1, PRSS50, UBL4A, VSTM4

Column: 41467_2019_14106_MOESM42_ESM.xlsx-54_freq_tsv-Gene_refGene
Caption: Supplementary Data 39
Genes (47): AGXT2, ARHGAP22, ATM, BCOR, CEBPA, CFTR, CNOT7, CYP4A11, DNM2, ECI2, ETV6, EZH2, FAAP100, FAF2, FTCDNL1, GRM4, KCTD16, KDM4B, KIF2B, KRAS, KSR2, LAMA1, LIFR, MAGEB3, MFSD8, PAX3, PCCA, PIP4K2A, PIP5K1C, PLTP, PROCA1, PZP, ROCK1, RPL26L1, RUNX1, SKI, SMG5, SOWAHB, STEAP1B, TEX9, TNP2, TTC7B, TTN, TUSC3, UBR4, UNC45B, ZNF385D

Column: 41467_2019_14106_MOESM44_ESM.xlsx-74_freq_tsv-Gene_refGene
Caption: Supplementary Data 41
Genes (24): ACE, AKAP8, ANKRD44, APLN, CHD9, CNTNAP5, COL6A3, CRELD2, CTNNA2, DIP2B, IDH1, KCNH1, LHFPL3, NUPR2, RPL5, SCAMP2, SLC35E3, SOST, STX11, TDRD5, TJP1, TUSC3, XDH, ZNF45

Column: 41467_2019_14106_MOESM43_ESM.xlsx-67_freq_tsv-Gene_refGene
Caption: Supplementary Data 40
Genes (33): AAAS, ASPG, ASPHD2, ATP7B, BMP5, BPIFC, C3, CTNNA2, DAZAP1, DCLK2, DNMT3A, F10, FARP1, FCGBP, FOXP1, GCNT2, GRAMD1C, MEIS1, NPM1, NRG2, OR4M1, OR56A1, PCLO, PGAP1, PKHD1L1, PLEKHN1, PRRG2, PTAFR, RUNX1T1, SLC7A10, SPAG1, SPEN, ZNF182

Column: 41467_2019_14106_MOESM29_ESM.xlsx-16_freq_tsv-Gene_refGene
Caption: Supplementary Data 26
Genes (19): ABCA4, ATRX, EVPL, FLT3, HMCN2, IGSF9B, MANF, MYO3A, MYT1L, NPM1, NRP2, OR51E2, PCDHB7, SCRN1, STAG2, TET2, THADA, WDR17, ZFYVE9

Column: 41467_2019_14106_MOESM46_ESM.xlsx-83_freq_tsv-Gene_refGene
Caption: Supplementary Data 43
Genes (51): A1CF, AFG2A, ANGPTL8, APOB, ARHGEF33, CDH6, CHD4, CLTCL1, CPNE4, CTNNB1, DEUP1, DSG1, DSP, ERBB3, ERBIN, FBN2, FGF20, FMN2, GNAI2, GOT2, HAL, HJURP, HTN1, IMPG2, ITGBL1, KIF14, KIF5B, MCM4, MVK, MYH1, MYO6, NDUFS5, NF1, NFATC4, OSBPL8, PCARE, PLCE1, PPFIA2, PRPF8, PSIP1, PTPRB, RIMS2, SNAP91, SULT1B1, SURF1, TASOR2, TET2, TP53, UNC5A, WDR33, ZNF385D

Column: 41467_2019_14106_MOESM30_ESM.xlsx-17_freq_tsv-Gene_refGene
Caption: Supplementary Data 27
Genes (29): ACOT1, ADGRV1, AKAP13, CCT6B, DNAH3, DNMT3A, DSC3, EPHA7, FLT3, GALNT17, GATA2, HMCN1, KIF2B, KRT28, MEGF10, NMUR2, NRAS, PAPPA, PATL1, PCDH11Y, PDE2A, PEPD, PEX16, RUBCN, SPTA1, TMEM131L, WDR62, WT1, ZNF366

Column: 41467_2019_14106_MOESM36_ESM.xlsx-27_freq_tsv-Gene_refGene
Caption: Supplementary Data 33
Genes (20): ANAPC2, CCDC160, DNAH3, FGF2, FMN1, IDH1, ISLR2, MCM3AP, MRPL27, MTTP, NLRP12, NPM1, NUDCD3, OR5H15, PTPRR, SLC5A1, SPTA1, TBC1D9B, UBR2, YARS2

Column: 41467_2019_14106_MOESM40_ESM.xlsx-37_freq_tsv-Gene_refGene
Caption: Supplementary Data 37
Genes (13): CDKN2A, CNGB1, CRAMP1, DNTTIP1, DRD2, ERBB4, FLT3, KIF21A, SEC61B, SLC25A26, SPART, SPR, TP53

Column: 41467_2019_14106_MOESM34_ESM.xlsx-25_freq_tsv-Gene_refGene
Caption: Supplementary Data 31
Genes (22): ADAM18, ALDH4A1, CD37, DOCK8, FRMD3, GRM4, LRP4, MAP2K4, MCM2, MON1A, MYH3, NPM1, NRP2, OR4C15, PSMA8, RGPD4, RGS12, SCARA3, SIK3, SLC27A4, TET2, TRPA1

Column: 41467_2019_14106_MOESM39_ESM.xlsx-34_freq_tsv-Gene_refGene
Caption: Supplementary Data 36
Genes (22): ADGRD1, ANGPT4, BRF1, CEBPA, CEP41, COL19A1, DNMT3A, FBF1, GCOM1, GPR12, IDH1, ITGA7, NEK10, NIBAN2, NRAS, PTPRG, RNF213, SCO2, SHCBP1L, SSRP1, TMC8, ZBTB21

Column: 41467_2019_14106_MOESM41_ESM.xlsx-48_freq_tsv-Gene_refGene
Caption: Supplementary Data 38
Genes (33): ATP6V1B1, BBS9, CCN6, CHST5, CNTN4, CREBBP, CYP19A1, DNAH5, DOCK8, ERAP2, FOXA1, GCK, HYOU1, ICA1L, IL4, MTHFD1, MYOC, NBPF6, NRG3, PDLIM3, PHACTR4, PLEKHH1, PNPLA1, RBBP8NL, RPS6KC1, SHISA8, SLC28A3, SMG1, THBS1, TKTL1, TP53, USP17L10, ZFYVE9

Column: 41467_2019_14106_MOESM27_ESM.xlsx-09_freq_tsv-Gene_refGene
Caption: Supplementary Data 24
Genes (24): ANK2, APC, CACNA1B, DNMT3A, DVL1, ECHDC1, ENPP3, FARS2, FBN2, GALNT6, GPR55, GSAP, KMT2C, KYAT3, MAPK11, NPM1, NUDT6, OR5K2, PCDHGB1, PLEC, PLEKHG4B, PRKCG, TET2, TMEM35A

Column: 41467_2019_14106_MOESM26_ESM.xlsx-07_freq_tsv-Gene_refGene
Caption: of somatic variants and their frequencies in each sample are presented as Supplementary Data **23**  Supplementary Data 23
Genes (29): ABCC8, ALPK2, BCL11A, COL6A3, DNMT3A, F8, FAT4, FLT3, GFI1, IDH2, ITGAE, JAKMIP3, MKRN3, NF1, NFE2, NPM1, OR2M3, PTPN11, RIT1, ROBO1, SLC36A4, SPEG, TLR7, TRIM42, TSEN34, TTN, WRN, WT1, ZFP90

Column: 41467_2019_14106_MOESM32_ESM.xlsx-21_freq_tsv-Gene_refGene
Caption: Supplementary Data 29
Genes (25): BCOR, DNM3, DRD5, EDAR, GRIA4, HNF1A, IDH2, MMP13, MPP4, NOTCH3, NRAS, OR7D4, PROX1, SERPINB4, SH2B3, SMG1, SRSF2, STAG2, TANGO6, TGFBR3, TGM4, TTN, TUBB3, USP9X, ZNF322
